Gene lists read by software from the paper's tables and supplementary files (Rummagene). Names were converted to human gene symbols, whatever the organism studied; row order is not kept.

Genes (14): LYZ LYG2 CD40 SELE SOCS3 TOLLIP EAF2 BATF3 TNFAIP3 CD72 SDC4 BCL2A1 MAFF ETS2
Column: Table_2.XLSX-LPS_Treatment-2D_4_h_LPS_versus_2D_4_h_Untreated
Caption: untreated enteroids except for SELE and TIMD4, which decreased in expression in 2D enteroids (**Supplementary Material 2**)  Click here for additional data file

Genes (12): TNFAIP3 EAF2 SDC4 TIMD4 SOCS3 ETS2 TRAF3IP2 BATF3 CD40 STEAP1 PLK3 IL17REL
Column: Table_2.XLSX-LPS_Treatment-2D_8_h_LPS_versus_2D_8_h_Untreated
Caption: untreated enteroids except for SELE and TIMD4, which decreased in expression in 2D enteroids (**Supplementary Material 2**)  Click here for additional data file

Genes (7): EAF2 ETS2 CD40 TNFAIP3 BATF3 SDC4 SOCS3
Column: Table_2.XLSX-LPS_Treatment-Common_DEG_at_4_and_8_h
Caption: untreated enteroids except for SELE and TIMD4, which decreased in expression in 2D enteroids (**Supplementary Material 2**)  Click here for additional data file

Genes (7): LYG2 SELE CD72 BCL2A1 MAFF TOLLIP LYZ
Column: Table_2.XLSX-LPS_Treatment-Unique_to_4_h
Caption: untreated enteroids except for SELE and TIMD4, which decreased in expression in 2D enteroids (**Supplementary Material 2**)  Click here for additional data file

Genes (5): TRAF3IP2 IL17REL TIMD4 PLK3 STEAP1
Column: Table_2.XLSX-LPS_Treatment-Unique_to_8_hpi
Caption: untreated enteroids except for SELE and TIMD4, which decreased in expression in 2D enteroids (**Supplementary Material 2**)  Click here for additional data file

Genes (7): SDC4 EAF2 CD80 TNFAIP3 STEAP4 SLCO6A1 CCL4
Column: Table_2.XLSX-LPS_Treatment-3D_4_h_LPS_versus_3D_4_h_Untreated; Table_2.XLSX-LPS_Treatment-Unique_to_4_hpi
Caption: untreated enteroids except for SELE and TIMD4, which decreased in expression in 2D enteroids (**Supplementary Material 2**)  Click here for additional data file

Genes (43): TIRAP CCL4 TRAF3IP2 SOCS3 TNFAIP3 SERPINE2 STEAP1 IL18 EDN1 PFKFB3 ABCG2 DTX2 TLR4 MAFF EAF2 RASD1 IL1R2 PTGS2 CD83 BCL2A1 JUN NDNF CD40 CD80 PLK3 SDC4 BATF3 TOLLIP SOCS1 CD72 LYZ SLCO6A1 MAFA ETS2 SELE LYG2 MYD88 NFKB2 PPARG CCL5 ADAMTSL2 ATF3 UPP1
Column: Table_2.XLSX-WT_STm_Infection-2D_4_hpi_WT_versus_2D_4_hpi_Untreated
Caption: untreated enteroids except for SELE and TIMD4, which decreased in expression in 2D enteroids (**Supplementary Material 2**)  Click here for additional data file

Genes (27): IL1B BCL2A1 SERPINE2 ACOD1 CD72 SDC4 NR4A3 TGM4 WDR24 ATF3 IL18 MAFA CD40 UPP1 CCL4 TRAF3IP2 PTGS2 TOLLIP CD80 TNFAIP3 STEAP1 SOCS3 NFKB2 EAF2 ETS2 PLK3 BATF3
Column: Table_2.XLSX-WT_STm_Infection-2D_8_hpi_WT_versus_2D_8_hpi_Untreated
Caption: untreated enteroids except for SELE and TIMD4, which decreased in expression in 2D enteroids (**Supplementary Material 2**)  Click here for additional data file

Genes (22): BATF3 IL18 CD40 PLK3 PTGS2 CD80 EAF2 SOCS3 NFKB2 TNFAIP3 TRAF3IP2 STEAP1 CCL4 TOLLIP MAFA UPP1 CD72 SERPINE2 ATF3 ETS2 SDC4 BCL2A1
Column: Table_2.XLSX-WT_STm_Infection-Shared_DEG
Caption: untreated enteroids except for SELE and TIMD4, which decreased in expression in 2D enteroids (**Supplementary Material 2**)  Click here for additional data file

Genes (21): NDNF PFKFB3 CD83 DTX2 LYZ SELE LYG2 MAFF JUN CCL5 SOCS1 IL1R2 MYD88 ABCG2 TLR4 SLCO6A1 TIRAP ADAMTSL2 EDN1 RASD1 PPARG
Column: Table_2.XLSX-WT_STm_Infection-Unique_to_4_hpi
Caption: untreated enteroids except for SELE and TIMD4, which decreased in expression in 2D enteroids (**Supplementary Material 2**)  Click here for additional data file

Genes (5): ACOD1 TGM4 WDR24 IL1B NR4A3
Column: Table_2.XLSX-WT_STm_Infection-Unique_to_8_hpi
Caption: untreated enteroids except for SELE and TIMD4, which decreased in expression in 2D enteroids (**Supplementary Material 2**)  Click here for additional data file

Genes (44): IL1B UPP1 WDR24 SERPINE2 ETS2 ATF3 TLR4 PTGS2 BATF3 NFKBIZ MYD88 MAFA IL10RA IL18 G0S2 GLUL BCL2A1 CD80 SNX10 EDN1 JUN LYG2 PLK3 SOCS1 GCH1 MAFF CCL5 NFKB2 PFKFB3 IL1R2 EAF2 SOCS3 TNFAIP3 RASD1 ADAMTSL2 ACOD1 TOLLIP PPARG CD72 CD40 NOS2 NDNF SLCO6A1 CCL4
Column: Table_2.XLSX-WT_STm_Infection-3D_4_h_WT_versus_3D_4_h_Untreated
Caption: untreated enteroids except for SELE and TIMD4, which decreased in expression in 2D enteroids (**Supplementary Material 2**)  Click here for additional data file

Genes (59): CD80 IL10RA CCL4 IL1B EAF2 LYZ PTGS2 ATF3 TRAF3IP2 PFKFB3 WDR24 CD200 SLCO6A1 IL6 MAFF GCH1 NOS2 ADAMTSL2 TNFAIP3 LYG2 PPARG IL1R2 SOCS1 TIRAP G0S2 SELE CXCL8 UPP1 SNX10 CD72 TOLLIP JUN SDC4 MAFA CD40 EDN1 BATF3 IL18 IL4I1 PLK3 NFKB2 TIMD4 GLUL NDNF ACOD1 NLRC5 SERPINE2 CD83 IRF7 PKD2L1 CCL19 ETS2 SOCS3 NFKBIZ MYD88 RASD1 IRF1 IL13RA2 BCL2A1
Column: Table_2.XLSX-WT_STm_Infection-3D_8_h_LPS_versus_3D_8_h_Untreated
Caption: untreated enteroids except for SELE and TIMD4, which decreased in expression in 2D enteroids (**Supplementary Material 2**)  Click here for additional data file

Genes (42): G0S2 GCH1 TOLLIP IL18 ETS2 MAFF SNX10 BCL2A1 UPP1 SOCS1 IL10RA CCL4 RASD1 PFKFB3 WDR24 MYD88 PTGS2 CD72 ADAMTSL2 NFKB2 CD80 SLCO6A1 LYG2 ACOD1 MAFA IL1R2 JUN EAF2 PLK3 SERPINE2 PPARG GLUL IL1B SOCS3 EDN1 BATF3 NFKBIZ NDNF TNFAIP3 CD40 NOS2 ATF3
Column: Table_2.XLSX-WT_STm_Infection-Shared_DEG_1
Caption: untreated enteroids except for SELE and TIMD4, which decreased in expression in 2D enteroids (**Supplementary Material 2**)  Click here for additional data file

Genes (17): CXCL8 SELE CD200 CCL19 CD83 PKD2L1 IRF1 LYZ NLRC5 IRF7 IL4I1 IL6 TRAF3IP2 TIRAP TIMD4 IL13RA2 SDC4
Column: Table_2.XLSX-WT_STm_Infection-Unique_to_8_hpi_1
Caption: untreated enteroids except for SELE and TIMD4, which decreased in expression in 2D enteroids (**Supplementary Material 2**)  Click here for additional data file

Genes (46): JUN SERPINE2 SELE TNIP2 CD40 TNFAIP3 SLCO6A1 LYG2 CCL5 UPP1 CD72 PPARG SOCS3 SDC4 MAFA MAFF TLR4 IL10RA CD80 ATF3 NR4A3 LYZ TRAF3IP2 ABCG2 EDN1 BATF3 DTX2 IL1B ADAMTSL2 ETS2 IL18 EAF2 NFKB2 NDNF PFKFB3 PTGS2 IL4I1 STEAP1 IL1R2 MYD88 CD83 BCL2A1 RASD1 PLK3 TOLLIP CCL4
Column: Table_2.XLSX-ΔprgH_STm_Infection-2D_4_h_ΔprgH_versus_2D_4_h_Untreated
Caption: untreated enteroids except for SELE and TIMD4, which decreased in expression in 2D enteroids (**Supplementary Material 2**)  Click here for additional data file

Genes (32): IL18 MAFA ATF3 NFKB2 ETS2 GLUL SOCS3 TIMD4 RASD1 STEAP1 CD72 NR4A3 TRAF3IP2 CD200 SERPINE2 CD80 CCL4 PTGS2 TOLLIP UPP1 PLK3 BATF3 BCL2A1 IL13RA2 PFKFB3 SELE SDC4 TLR4 SLCO6A1 EAF2 CD40 TNFAIP3
Column: Table_2.XLSX-ΔprgH_STm_Infection-2D_8_h_ΔprgH_versus_2D_8_h_Untreated
Caption: untreated enteroids except for SELE and TIMD4, which decreased in expression in 2D enteroids (**Supplementary Material 2**)  Click here for additional data file

Genes (28): CD72 TRAF3IP2 STEAP1 NR4A3 RASD1 PTGS2 TNFAIP3 SELE TOLLIP PFKFB3 IL18 NFKB2 BCL2A1 SLCO6A1 ETS2 SOCS3 BATF3 CD40 TLR4 PLK3 MAFA SERPINE2 ATF3 CD80 CCL4 SDC4 UPP1 EAF2
Column: Table_2.XLSX-ΔprgH_STm_Infection-Shared_DEG
Caption: untreated enteroids except for SELE and TIMD4, which decreased in expression in 2D enteroids (**Supplementary Material 2**)  Click here for additional data file

Genes (18): TNIP2 IL4I1 PPARG CCL5 ADAMTSL2 MYD88 IL1B LYG2 JUN IL10RA CD83 IL1R2 ABCG2 EDN1 MAFF DTX2 LYZ NDNF
Column: Table_2.XLSX-ΔprgH_STm_Infection-Unique_to_4_hpi
Caption: untreated enteroids except for SELE and TIMD4, which decreased in expression in 2D enteroids (**Supplementary Material 2**)  Click here for additional data file

Genes (43): GCH1 BATF3 MAFF JUN MYD88 PPARG GLUL ACOD1 UPP1 EAF2 RASD1 ADAMTSL2 BCL2A1 CD80 NFKBIZ IL1B CD40 NDNF CCL4 PFKFB3 SOCS1 ATF3 WDR24 SOCS3 EDN1 PTGS2 MAFA NFKB2 IL1R2 TNFAIP3 TOLLIP TRAF3IP2 PLK3 ETS2 LYG2 IL18 IL10RA SNX10 STEAP4 NOS2 G0S2 CD72 SERPINE2
Column: Table_2.XLSX-ΔprgH_STm_Infection-3D_4_hpi_ΔprgH_versus_3D_4_h_Untreated
Caption: untreated enteroids except for SELE and TIMD4, which decreased in expression in 2D enteroids (**Supplementary Material 2**)  Click here for additional data file

Genes (56): GCH1 SERPINE2 IL13RA2 EDN1 IL10RA JUN ATF3 B2M TNFAIP3 CCL4 TOLLIP TIRAP NR4A3 TRAF3IP2 SELE BCL2A1 PFKFB3 WDR24 SNX10 MYD88 NFKBIZ LYZ SDC4 ABCG2 CXCL8 BATF3 CD72 PLK3 GLUL ADAMTSL2 NLRC5 MAFF CD200 LYG2 IL1B G0S2 IL18 PPARG CCL19 IRF7 IL4I1 SLCO6A1 SOCS1 NFKB2 NOS2 PTGS2 UPP1 IL1R2 MAFA CD80 SOCS3 IRF1 CD40 RASD1 ETS2 EAF2
Column: Table_2.XLSX-ΔprgH_STm_Infection-3D_8_hoi_ΔprgH_versus_3D_8_hpi_Untreated
Caption: untreated enteroids except for SELE and TIMD4, which decreased in expression in 2D enteroids (**Supplementary Material 2**)  Click here for additional data file

Genes (40): PTGS2 TOLLIP RASD1 GLUL NOS2 EDN1 IL10RA IL1R2 BCL2A1 BATF3 TNFAIP3 ADAMTSL2 EAF2 SNX10 CD40 PLK3 NFKB2 IL1B SERPINE2 LYG2 ATF3 CD72 ETS2 JUN PFKFB3 WDR24 GCH1 CD80 TRAF3IP2 IL18 UPP1 PPARG SOCS3 NFKBIZ MAFF SOCS1 CCL4 G0S2 MAFA MYD88
Column: Table_2.XLSX-ΔprgH_STm_Infection-Shared_DEG_1
Caption: untreated enteroids except for SELE and TIMD4, which decreased in expression in 2D enteroids (**Supplementary Material 2**)  Click here for additional data file

Genes (16): CD200 IL13RA2 SELE TIRAP NLRC5 IRF7 CXCL8 CCL19 SDC4 ABCG2 IL4I1 NR4A3 LYZ IRF1 SLCO6A1 B2M
Column: Table_2.XLSX-ΔprgH_STm_Infection-Unique_to_8_hpi_1
Caption: untreated enteroids except for SELE and TIMD4, which decreased in expression in 2D enteroids (**Supplementary Material 2**)  Click here for additional data file

Paper: PMC10579587
